Gene lists read by software from the paper's tables and supplementary files (Rummagene). Names were converted to human gene symbols, whatever the organism studied; row order is not kept.

Genes (13): MT-ND6, MT-ND4L, MT-ATP6, MT-CO1, MT-ND5, MT-ND1, MT-CO3, MT-ND3, MT-CYB, MT-ND2, MT-CO2, MT-ND4, MT-ATP8
Column: 40478_2016_404_MOESM1_ESM.docx-6-Unnamed_0; 40478_2016_404_MOESM1_ESM.docx-7-Unnamed_0
Caption: Full mitochondrial genome sequence data was extracted from Exome Sequencing data of **1**  Supplementary Material. (DOCX 6597 kb)

Paper: PMC5290662
